Gene lists read by software from the paper's tables and supplementary files (Rummagene). Names were converted to human gene symbols, whatever the organism studied; row order is not kept.

Genes (23): APC, AXIN1, BLM, BMP4, BMPR1A, BUB1, CHEK2, FLCN, MLH1, MSH2, MSH3, MSH6, MUTYH, NUDT1, OGG1, PMS1, RECQL5, SMAD3, SMAD4, STK11IP, TGFB1, TGFBR1, TP53
Column: MGG3-5-553-s002.xlsx-ST1-Supplemental_Table_1_Individual_Tier_1_variants
Caption: mutated genes (20, 13, 13, and 12 unique mutations each, respectively, Tables 2 and **S1**)  Table S1. Individual Tier 1 variants. Table S2. Individual Tier 2 variants. Table S3. Individual in‐frame indels. Table S4. Alternative splicing variants  Click here for additional data file

Genes (36): APC, AXIN1, AXIN2, BLM, BMP4, BMPR1A, BUB1, CDH1, CDKN1B, CDKN2A, CHEK2, CTNNB1, FLCN, GALNT12, MLH1, MLH3, MSH2, MSH3, MSH6, MUTYH, NUDT1, OGG1, PALB2, PMS1, PTEN, RECQL5, SMAD1, SMAD2, SMAD3, SMAD4, STK11, STK11IP, TGFB1, TGFBR1, TGFBR2, TP53
Column: MGG3-5-553-s002.xlsx-ST2-Supplemental_Table_2_Individual_Tier_2_Variants; MGG3-5-553.nxml--Gene

Genes (12): APC, AXIN1, AXIN2, BLM, CHEK2, MLH1, MSH2, MSH6, MUTYH, PMS1, RECQL5, STK11IP
Column: MGG3-5-553-s002.xlsx-ST3-Supplemental_Table_3_Individual_in-frame_indels

Genes (8): APC, CDKN2A, FLCN, MUTYH, OGG1, RECQL5, STK11, TP53
Column: MGG3-5-553-s002.xlsx-ST4-Supplemental_Table_4_Alternative_splicing_variants

Paper: PMC5606870
